Source: Rummagene, which extracts columns of genes from supplementary tables. Genes are given as human symbols even where the study used another organism, and not in the table's order.

Genes (1323): SMPD2 ANKRD13C PICALM ZNF526 GDAP2 CHRNA10 TRIM24 LRRC59 ZNF738 NECTIN4 BCL9 VMP1 GAA HSPA6 POM121L2 ANTXRL FBXW10B SPATA31C2 CBR4 ZNF605 CTBP1 DCTN1 STAG1 AMFR PKD1L1 AMMECR1L ZC3H4 TNRC6C ILK LIPE ANKH LRRC7 PNMA8B PTPRF MYO5B MAN2A1 CBR1 SENP3 AHSA1 KMT2E TRAF7 CUL7 NOCT NF1 ZNF506 PSME4 SLC2A12 MORN5 GNB2 PDCL2 TYW1B TMEM121B KLF6 CEP164 POGLUT3 NT5C3A ATP10B FAM180B VCF2 ARPC2 XYLB SETDB1 XPO1 CSRP1 FCHSD2 ZNF598 PCDHB14 FCGBP DNAH11 PTPRO KPNB1 LMNA PHF8 CPLANE2 RAB44 DRC9 WNK1 USP19 CATSPERE RAB35 TULP3 TFG CHRM1 JAKMIP3 ESAM ZNF133 USP29 MYLIP PEPD ZSCAN29 TESC SLC5A6 POLQ CFAP43 KRT81 H3C8 IFNA7 CD44 TAAR1 CELSR2 ESR2 LLGL1 MVB12A USP34 ACTR2 BLTP1 SF3B2 SGO2 EFCAB8 MAGED2 TACC1 DUSP1 CCDC141 ZNF805 MED13L ZSCAN2 PRSS41 GJD2 DYSF DTNBP1 ALDH1A3 SF1 LYST UGT2B7 SPATA31D1 CDH6 CCDC47 SLC22A4 DNAH1 COL1A1 DNAH17 ATP13A1 GOLGA6L9 SLC7A4 CIZ1 EMC9 SBSN CACNA1C TMEM207 NT5C NUDCD2 CARD11 ELAC2 FER1L5 PGM1 APC2 PLEC CCDC120 PPP1R2 P3H1 MRC1 ADORA1 CRAMP1 LARS2 DMRTA2 UBA5 SZRD1 HMGXB3 MMP3 SUPT6H CIB2 WDR49 MSANTD2 NVL OR4N2 EXTL2 UBR2 EXOC3L1 LGR5 CSNK1G2 EHD1 BRPF3 FGFR2 ERI3 ARHGAP33 BCR ZC3H14 SLC25A4 ZNF236 KCMF1 EVPL ARL1 PSMD13 CCT2 HOXB9 CYTH2 ITGA3 SLC9A9 PEA15 ZNF235 MTMR4 PPP1R9A RNF183 NPHS1 PADI3 CLPB MLH1 USP4 AHNAK ZIC4 ARHGEF11 DCP1A SH3BP2 ARID1B ATG14 ANK3 MICAL2 DCAF12 HECTD2 GRAMD1B TET3 ABCC8 HADHA CEP131 FASLG NDUFS2 MKLN1 MYO5C WFS1 CLEC12B TMC7 FAXDC2 SLC22A17 APOC4 ATP5MJ CRYBG3 NFATC3 FAM161B MUC12 PCSK7 TTPA LRP1 PAK1 SPEN RIPOR3 MEIKIN COG6 TIGD2 THRAP3 EIF4ENIF1 MUC19 DUSP7 IKBKB CDC6 SLC6A12 VWF EML5 KIF5A TOB2 ABCB11 NOVA1 ZNF521 PPP3CA G3BP1 ZNF280D RAB11A TRIM16 GPR156 BTBD3 OCEL1 MYRF COG2 SMCHD1 PAM LRTM1 TM9SF3 COMTD1 IL27RA DBN1 UBXN2B LEPROTL1 NYAP1 FAM220A MYH4 REPIN1 LTN1 PHLDB1 ZRANB2 TMEM205 ZMYM4 PAXIP1 OR1J2 SLC2A13 RFPL3 VAMP2 ZSCAN20 NPAS1 RGSL1 GPR12 ZZEF1 EFR3B OGT CHD3 LRTM2 PSTK LIMK2 GPR50 INTS8 FPGT-TNNI3K FAM13A EYS TET1 MYLK MAP2K6 PTMA PRPSAP1 LRRC63 CCT6B C5orf24 PIK3R2 CNOT2 ACE2 TAF1 SEPTIN9 CLDN7 EML6 MRGPRE PZP TBC1D14 CMYA5 PCLO TMEFF2 USF1 ACSF3 UBE2B ZBTB37 VCP PSMC4 AGAP4 NPEPPS FETUB NCKAP1 GCC1 WDR53 CKM ARCN1 NPTN TBC1D12 PDIK1L FAF1 PNISR FBLN7 ACTN3 RASSF10 SMG1 KDM5C UBN2 BRD9 SND1 BMP1 ESYT1 ACAN TENT2 GRHL1 TENM4 ARL8B RAB1A DEFA6 ARHGAP25 KMT2D RBM14-RBM4 IQCJ-SCHIP1 GPRC5A FRMD5 TSHZ2 ERAP2 MYCT1 NXNL1 ZPR1 CDH3 DYNC1H1 PCCB USP8 RASAL3 LRRC70 LRRFIP1 CDC73 PRRC2C MAPKAP1 OR5L1 VWA2 TCF12 SEZ6L2 CNTNAP3B PLXNA2 SMG5 IPCEF1 RELN MMP10 EFCC1 TTLL2 PPP4C OXSR1 MUC2 RBMXL3 GAPVD1 SH2B1 JRK CAPN2 PBRM1 SAT1 SCNN1B CHAF1A CRMP1 LRRC41 TPGS2 LATS2 TRAPPC11 CERS2 MACF1 SYCP1 RBBP8 MTCH2 TGFB1I1 LMX1B PLXNA3 KIAA1614 SPECC1 EQTN USP30 SARM1 USP17L17 UNC119 PSMA4 TDRD1 PCDHB10 LTBP1 POLR2A CCN4 ITGA1 PPP2R5A DUOX2 COL23A1 TGM6 PACSIN1 USP17L10 MYH13 SH3TC2 UBAP2L RAB2A SNX1 NUFIP1 EEA1 CSF1R SORBS3 TMEM236 CASS4 C3orf62 WNT7B GALNT1 SLC30A9 FNBP1 DNAH9 NGFR ANKRD36C ADAMTS18 SPIN1 ATP6V1D RABGGTA TUB CHKB ALMS1 CSPG4 BTG1 SCGB1A1 ARHGAP9 MED23 PRRT4 PNMA5 SLC22A24 CCDC60 RIPOR1 SERF2 OR51L1 ING4 RTTN VIM AKT1 ZNF296 TTC31 MMRN2 SLC38A4 DYNC2LI1 CNOT6 GOLGA7 ARHGAP6 EI24 EIF4E1B ID2 NECTIN2 KRTAP5-7 KLHL31 RNF157 ATR HUWE1 BLOC1S2 PLCE1 CFAP70 XDH CLDN16 FSTL3 MBNL1 CHD1L LRRIQ4 ZNF358 SRSF7 PUS1 EVC2 TACC2 ATP2B2 THPO TSR1 MRPS24 POLE3 TDRD9 C3orf49 EIF5 PIP4K2C ATM ZNF850 E2F5 POLD3 OR2L8 SMAD9 IKZF2 TTLL4 HIP1R IGSF22 CTNND2 ZBTB18 LPIN3 CHTOP TAF4B DNHD1 ZNF684 SAMD9L KYAT3 ZSWIM8 NBPF12 CAPRIN2 FBXW7 GRM5 IFFO1 NHSL1 PCDHGA3 GMEB2 CHMP7 MAB21L2 KLHL14 CNGA3 LMTK3 ZNF180 A2M BRD8 PANK1 SLC39A6 GNB5 SSPN ARL2 HNRNPLL LRTM3 BICRA TUBD1 TRIP11 CDK2AP1 NECAB3 ATG2A ANO3 HNRNPM CROCC PPP2R2A CAMSAP2 GSPT1 UPP1 CAD GET3 ULK4 SEMA6C PDZRN4 LUM HNRNPH1 MCM5 PLK5 AKR1A1 RADIL NCOR2 NCOA1 MATCAP2 RALGPS1 PSMB2 KIF7 NBPF8 HMCN2 PHC2 FN1 ADGRV1 PTPRA TLN1 PPRC1 C4orf54 SPTA1 COPZ2 SHCBP1L PPIP5K1 EPB41L4B ECE1 PCDHB2 TARS1 RBM42 COL5A3 KIAA0232 ZNF813 SLC4A5 PSMC3 ZBTB4 ARL15 CCDC88A ASH1L MTR DDRGK1 CNNM3 RFX6 MYPN TMEM132C AMOTL1 TIAM1 HTRA2 CDR2L CLTC KCNAB1 SRP54 COL6A5 CAPG DNAH12 PEX11A TCTN1 TRPM6 PER1 ATRIP FREM3 TMC2 KATNBL1 GAS2L3 RBM12B UPK1B PAPPA2 ERVFRD-1 TPTE DIP2C WDR87 ICAM2 COPB2 RPAP1 CRYBG1 ARID5A REV1 POLDIP2 FPGS MLST8 KCNV2 SLC20A1 OR9I1 PIEZO1 PDCL EGFR SYNE1 SULF1 TGFBRAP1 CEP89 SCN10A OR2L2 TMTC2 CAGE1 RAB7A E2F3 EMC4 AKAP11 HIPK2 CASC3 RBX1 PCK2 MPHOSPH9 LRRC8C ZDHHC6 PRSS56 SLAIN1 FIBP CPXM1 COX7A1 BOC NUDT7 LACC1 EGFL7 TLE3 PLEKHA1 ARHGAP44 DDX5 DAGLB ZNF695 PUM2 PKMYT1 FAM163B THBS1 POU3F2 POLR3A WIF1 CUL9 ZNF486 NUP58 EZHIP BBS7 RGL3 ADAM29 NACAD TEX15 OR6J1 TNIP3 MALSU1 GABRP CFI RAD54L STC2 TAOK1 CACNA2D3 FBXW9 WRAP53 TNIP1 LRRN3 HCRTR2 MANBA IFT70A MTA2 FOXA3 DCUN1D5 CACNA1E ZNF843 EPN3 SCG2 ZFAND4 HPX NBPF14 FAM234B ARHGEF4 APH1A CRYBB3 FCHSD1 ZNF384 MSH6 DTWD2 MPL NUP205 NEO1 CER1 SPATA31A6 PCDH8 CRISP1 GRM4 TSC2 ANGPT4 KCTD3 CNKSR3 RBM10 SMAD4 DSP MYO1C DIAPH1 PIP5K1C PLK3 SIGLEC1 EIF2AK4 FHIP1A RPS6KA3 CELF1 KMT2B HACE1 CCNC SHROOM3 TNFAIP1 RMND5A VKORC1L1 SMC1A ANKRD24 STX17 PCDHA4 DGKQ GYPE COPA AIF1L OAZ2 SIN3B ZBTB5 BPIFA2 DPF1 ZNF773 USP13 PSRC1 ZDHHC5 ZBTB21 KNL1 CACNA1B CUBN PRDM9 ANKMY1 MMP15 CLK3 KCNJ18 GSPT2 DOCK5 PCDHB8 KIF1B COL3A1 TLE7 UBE2N AJM1 ANKS1B CHD4 FASTKD5 EGFLAM IPO5 PPCS TBC1D10C EGR3 SLC35F6 FOXM1 MICALL2 TMEM131 ACAD11 EIF4G2 COL21A1 UNC93A KRTAP12-2 RBM12 SLC9D1 CDC34 NUDT22 CHD9 SF3B3 IL18RAP KMT2C RNF17 FGD3 NOP2 NRXN3 ATP10D KCTD9 TBXT PLBD1 ZNF530 PTPN14 CAVIN4 NLRC5 FNIP1 SAFB2 RIN2 POTEF AGAP5 SS18 PYGL BACC1 TNRC18 INSM1 BLZF1 SPSB2 ZNF699 HDAC6 FGD4 DYRK1B VPS13A PGAP2 EID1 ZXDB STIM1 SH2D4A PRR5L CIMIP1 HR ZNF792 UBE2Q1 PKD1 FRY GART OR2M3 SRCAP ABLIM3 FTSJ3 HERPUD2 CNTD1 PELP1 SHOC1 ALS2 OR2G6 ELOVL6 NECAP1 RAPGEF6 TENM3 PPP2CA RNF207 PRX SARS1 CHD6 TRANK1 RAB6B AHNAK2 BRIP1 KIAA0930 DNAJC14 AMH TRIL CFAP52 BSND IER5 KIF3B CHPT1 WDR77 BEND3 KSR1 SLITRK5 PRAMEF19 PSMD3 SCAF1 TNPO2 TGFB1 MADCAM1 KMT2A IMP4 CC2D1A NRDC UNC80 SLC26A3 AKAP9 SPTBN4 SSTR3 ZNF333 PDE12 HNRNPA2B1 DNAH14 LUC7L3 FFAR3 EFTUD2 CITED2 ALPI USP32 MARCHF5 ANHX MYO16 CMTM5 KRT10 U2SURP EXPH5 ACSBG2 PCDHGA1 DNAI3 PGLYRP4 SRSF5 OXR1 LCE1C DNAH3 CROCC2 MAP3K10 ATP1A4 SSRP1 SNPH STK40 PITPNA CDHR2 PRPF19 ACAD10 PIK3C2G UBXN1 SARAF TBC1D10A SFR1 RBBP7 IST1 PROX1 CDK4 SLC22A11 ZFHX4 PAFAH1B2 HERC1 PBX1 CHCHD7 HAUS6 MYO5A FUS ARHGEF1 PIK3R6 ZNF208 RSF1 HK3 NABP1 ADAMTS3 GNA13 GPC2 CACNB1 ZNF33A IVNS1ABP CLIP2 ILF3 KLHL40 ZC3H12B NHS TJP2 RTL10 TMEM39A DYNLL2 H2BC26 RORA PYGM UQCC2 CYP2E1 TRAPPC3 HBP1 LAMTOR2 BBX FBN3 VWDE FECH NETO1 DNAJB2 PDZRN3 CDC25A AP5Z1 GAGE2A HYOU1 KCNG1 SLC6A14 GLI3 CCN2 B4GAT1 DDX6 PFAS ST6GALNAC3 TLR1 MUC16 EMC7 ZNF644 CORO1B ZNF777 ABL1 NDST4 UHMK1 ZNF462 THADA ZNF445 GPR37 ITGA10 NEBL PDZD2 CD19 TFDP1 SIDT2 MYOM3 HRNR PKD1L2 ATP7B DMGDH CCDC82 NDUFA13 UBE2E1 ZNF320 HOXD9 AHCYL1 ZBED8 GRK4 PHF21A TBC1D10B IGF2BP3 FRMPD3 LAMA1 ANO7 EIF5B PPID GPX4 NDUFV1 MACROD2 ARHGEF38 PARVG RPUSD4 PSMB7 ELL2 PNPLA6 SYVN1 M6PR LCA5 TTN ATP6V0D2 SEMA3B NUDT8 SLMAP FOXD4L4 VIRMA GOLGB1 ADGRL4 ABI3BP ARRDC3 DDB1 PHF3 GABARAPL2 GTPBP2 ACADVL AFAP1L2 AP2M1 SBF1 LCAT INA GRIN3A PPP1R37 SCYL1 SLC49A4 TMEM134 ATRN CNTNAP3 TECPR1 SEC31A MAZ WWC1 SH2D3C NEK8 PELI1 ABT1 SERINC5 MLLT3 SMC1B ZNF585A PSMD8 G3BP2 SLC16A12 F9 ZER1 SNX22 SEMA3D DAPK1 TEKT3 ADAM19 PTPN23 USP15 RPEL1 EFNB2 BCL3 STRA8 NNT ARHGEF40 PLCG1 CANX CNIH2 NRBP1 TOE1 RNF213 LRRC18 ZNF365 MARK4 MATN2 R3HDM1 MARCKSL1 CYB5R2 PARP14 ABHD4 SSNA1 KIAA1217 COL7A1 MROH7 IQGAP1 CENPX UBR4 ANKRD62 GAS1 DDX43 YPEL3 TSC22D1 MOGAT3 FGFR1 AGAP3 WDR6 FREM1 ZNF362 IDNK OR52E8 SLFN11 NFIC PER3 PCDHB4 ABCA8 FXR2 PDS5B CASKIN2 CLK4 FADS6 TMPRSS15 TNFRSF13B TLR9 ATP8B2 SMAD3 CCDC51 ZMIZ2 TASOR2 OPA1 DHX30 CLEC4F PPT1 H2BC12 AGAP6 KCNH8 ANKHD1-EIF4EBP3 H3C4 PIAS1 APLP2 ZNF395 NUDCD1 STK36 COBL MX1 CIROZ ADCY1 IL12RB1 NSD3 LRRN1 ARHGAP26 FRZB MYL5 CSDE1 MICAL3 ZNF607 CLCA1 CDKN2C DAP3 CACNA1S ERBB2 ATP8B4 SEC14L1 RYR3 RTP1 OR2T33 PTPRD PSMD11 TBP COL4A4 RAD51D BLCAP BMP2K ZNG1B XKR7 CFAP47 SLC25A19 CCT3 PRKAA1 FST ZNF491 PARP4 POLR3E ITGAM CCDC80 KAT7 TCHH TRIOBP CD1B PM20D2 HSF4 PLPP5 CCDC6 RASSF9 IFT57 USP17L2 SEL1L HEATR5B INTS12 LCT NDST2 TPM1 ZSCAN21 NPHP3 PPP4R3B DOT1L SHPRH TXNRD3 CLK1 CLSTN3 ZNF554 GAP43 CFAP73 CDK17 WSB1 LNX1 ODAD1 ATP1A1 GRM2 CXCL2 IDH3G KRT82 GRIA2 ADD1 CYP4A11 NUP107 MAST4 EML2 PPP1R14D PPP2R3A IGFBP2 GOLGA6L7 SUCO ARLN TCIRG1 NAA10 RETREG3 PIH1D1 CPZ PALLD GLYATL1 RNF220 PROSER2 ADAMTS20 VPS11 C12orf57 KRT13 IK NLRP11 CLPTM1 SLC6A11 PCDH15 SLC71A2 OBSCN BAX OSMR
Column: 41392_2023_1393_MOESM2_ESM.xlsx-CPCMR-Hugo_Symbol
Caption: performed on 23 samples to detect any possible somatic variants in genome, which identified **1**  Dataset 1

Genes (605): TMEM204 ADAMTSL3 BFAR PLXNB3 MCF2L2 KRTAP9-3 CUEDC1 SLC45A3 CORO2B PCDH7 CYP20A1 BTN2A2 TAP1 CCL11 OR8J1 IFNL1 EDA2R MDN1 CHFR SFTPB KRT1 TMPRSS11E MICA SLC2A6 PLPPR3 IRAK1 HPF1 DLGAP1 PILRA USP45 CRACD SYNM PATJ AEBP1 ARGFX SEC24B TPSD1 COL5A3 HAS1 TTC22 GPR157 RGS18 OR1S2 HLA-DMA P2RX7 MTIF2 PIGZ ST3GAL3 POPDC2 DISP2 UNC79 ZNF749 ERF SPOP APOL4 CREB3L2 NEURL4 TNXB KIAA0319 TCEANC CLCN6 CINP SPDYE2 IFT140 D2HGDH TBP WDR73 BTN3A1 HECW2 ATAD2 NEU2 DYNC1LI1 CCDC74B RPAIN GEMIN8 LAG3 ABCB1 MKI67 CYP4F11 FAM209B COL6A5 GBGT1 UBE2NL BLOC1S6 PTPRH ZNF648 LRIT1 OR10J1 ZNF544 TLR2 NRROS CES1 LCE2C TTLL10 RIOX2 ICAM1 GAS2L3 CPLANE2 WDR81 MSLN ZIM3 SCN5A GK VSIR PIK3R1 MEX3A FYCO1 CCDC150 LRP1B SKA2 OPCML ATP8B3 ADAMTS12 LY6G5B GUCY2F CHRNB3 LTA BSPRY TDRD3 ATP6V1B1 SACS ZC3H12D ZNF497 TIMELESS DCAF8L2 MARVELD1 PRR36 BRCC3 RCE1 TIAM1 PRRG3 DNHD1 FAT4 CDC42EP1 GRIN3B ACTL9 ATF7IP OR1S1 MGA MAP4 APOB DNAH2 B3GNT7 MAN2A2 INTU AHNAK PREX1 EMILIN2 RBL2 SLC34A3 HLA-DQB1 DHRS7C ATXN1 HDAC5 KIF26B ZNF268 PLD6 ATAD1 FERMT1 FHIP2B DCAF1 MINK1 CDH23 LRP2 TRARG1 CDK12 SLC2A11 P2RY2 REM1 B4GALNT4 CLTCL1 KRT77 SMG6 MATN4 POM121L2 MYO7B NKX6-2 BNIPL AURKB WFS1 SH3BP5L CLCNKA KANK1 SPTB ELOB HOMEZ ST8SIA3 MC5R COQ10A NANOS2 TRIOBP HNRNPCL1 ABHD15 CDH15 COL4A2 TAF6 FHOD3 TUT1 MRPS27 HLA-DQA1 KRT222 ZNF100 OR9A2 KCNK4 TMEM252 KDM4D AHNAK2 MMP2 TASOR2 GXYLT1 PMP22 CTNNA2 ZNRF4 FOXA1 MTHFR ANK2 E2F8 CPN2 ZNF33A SV2A ITIH2 DAGLA OR10H5 RP1L1 GIT2 IDUA FBXO6 SPAG9 CMKLR2 PGK2 PJA1 DRGX NPAS2 RPL11 RESP18 FHL3 IGSF22 SEMA4G MMAB TECPR2 RLF ATXN3L TRPV1 PCDHGB6 MAGEC1 LGMN BLTP2 ADCY1 BHLHE22 FCGBP PRR14 CRB2 JMJD4 RFNG CSTL1 GBF1 NDUFA6 HLX ATP7B CFAP43 PMFBP1 WDR90 IQCN DOCK2 METTL16 USP6 MEF2D RBM22 TSBP1 SH2D4A NSUN4 LYG1 SOAT2 SLC13A2 OR2AG1 ITGA11 MTCL1 IGSF10 TBC1D4 NHSL2 FYB2 EPS8L3 UPF2 ANKK1 HK2 AGO3 IL21R OSBPL8 RAD21L1 PROCR CSMD1 ZNF592 MTCL3 GALNT8 DSPP TSC2 SAXO5 CMYA5 KRT76 COL6A2 FGFR4 PRUNE2 SLC25A31 RFPL3 PAK6 MMP20 CLCA2 NPHP4 SPEG NFATC1 USP40 NEURL1 CLDND1 PODXL2 UHRF2 NELL2 CD52 AGRN ZNF805 FAM3B LY6G6F GP1BA UCN3 XRN2 PRAMEF5 RIPK4 SPAG1 UBASH3B AKR1D1 TEAD4 DSCAML1 BPIFA3 GAL3ST2 IZUMO1 RETSAT IQCE PLA2G4C ZNF134 MCCD1 PANK4 OLFM1 H3C3 PLIN3 BCLAF1 KCNN3 PLD2 ANKRD22 H1-6 BMP2K NEK5 MYH1 CEP250 S1PR4 NLRP13 VEZT CHAT XRCC3 SMAD7 SIRAL2 FLRT1 ZFP64 HMCN1 XPC MON1B ABCC2 SNX21 MSH5 PCDHA13 PTPRS MUC16 CEACAM4 DNTTIP2 ANKRD31 RIPK3 GAS2L1 KRT72 OTOF MTMR4 KIR2DL1 CYP2A7 TJAP1 MADD FBXO40 HTT MARVELD3 FAM193B PPP1R37 MAN2B2 TSR1 HGF PCNX4 CARMIL1 DEGS2 OR51B2 SLC22A24 HASPIN SRFBP1 POTEG OBSL1 SPECC1 DIAPH2 BAG6 ASPM HUWE1 PIK3CG SEMA3D EFNA1 BMP3 ZNF211 CHEK2 GAS2L2 RARRES1 BTBD16 LINGO3 ZNF341 SYNGR2 MAGEB16 WDCP ARID3B CHTF18 PNISR LMO7 TOR1AIP1 SPATA31D1 GLB1 GPR78 CCHCR1 PHLPP1 EGFL7 TEKTL1 CSMD2 BPIFB4 ZNF530 ST14 QRFPR BPIFB3 ITGAX TCERG1 CCDC78 FNDC1 OR10H3 PLK5 ITGA10 NAALADL2 FREM1 PRRC2A CHD5 UTRN PRSS55 CRNKL1 HSPB8 TRIM67 ITPRID1 TP53 PLCD4 CLIP1 CTSH MMP21 KIR3DL1 DXO IRAK2 ZCRB1 CYP4F2 ZNF683 NYAP2 AUNIP PTPN13 FBXO24 ROPN1 TTC3 PEG3 ADAMTS8 ATRX A1BG KMT2D OGDHL ERICH3 MOV10L1 CACNA1A RNF225 FREM3 SLC22A4 TSNAX ART5 RANBP3L RPAP2 DACT1 CPNE7 ANO1 PLIN4 GRIN2C NALCN GPR50 SAXO2 LCE4A KIRREL1 CEP68 BLTP3B TCF20 GEMIN4 INSR CNTN5 TAAR5 C1R PEAR1 ITPR3 ANXA7 KIR2DL3 CLCN4 MYOM3 DISP1 NECAB2 CPNE9 QRICH2 OR13C8 DNA2 GGPS1 DEFA4 OSM ANKLE2 CSMD3 ZNF750 TAS2R46 RHCG EPN3 DNASE1L3 KNDC1 FASLG MORC4 NUDCD1 DKKL1 CNTN3 H1-7 FREM2 CFAP184 XKR7 KLRC2 SLC4A1 ODF4 FZD10 SPATA3 CCT8L2 ZSCAN29 AGBL2 CNN1 OR13H1 HNRNPR NBPF1 NLRP5 SPOCD1 NCKAP1L RUFY4 H2AC11 SORCS1 ACSS3 SLC7A2 LTBP3 LAD1 CHST13 PITRM1 KRT8 SPTBN5 CAPN7 GPR101 PCARE SERPINF2 SIX6 WDR18 PCDHA10 SYCP2 TNK2 POTEH UPF1 MN1 ZMYND8 LRCH4 OR2B3 G6PC2 GRTP1 RHBDD1 MAP7 KIF1A TNS3 RTL8A IRX2 PIGA B3GNT8 RNF213 SETD2 ITGA4 CARD14 GLDN PRTG CPAMD8 SLFNL1 ASIC4 NPC1 VCP ADCK5 LRFN2 ZAN ZDHHC8 SALL4 SASH1 PTPRN2
Column: 41392_2023_1393_MOESM2_ESM.xlsx-Gao_D_et_al-Gene
Caption: performed on 23 samples to detect any possible somatic variants in genome, which identified **1**  Dataset 1

Genes (16): ASS1 PGD SERPINB4 TFRC S100P EML2 TTN MYH11 COL6A3 CPT1A COL1A1 AHNAK2 AGR2 EPB41L1 COL6A1 GLIPR2
Column: 41392_2023_1393_MOESM7_ESM.xlsx-CRGs-rownames_R2
Caption: Supplementary Fig. 7a against this drug panel with 7 concentrations for each drug, yielding >**6**  Dataset 6

Genes (229): HSPA2 NRP1 CSPG4 ATP5F1B SDF4 CLDND1 APOA1 PDGFRB HLA-DRA ITGA3 DCBLD2 CD200 ADAMTS15 MSN RER1 CPM PTN NOTCH3 ITGA5 CLIC4 PHB1 CLU C1QBP PLAU EGFR ERP44 MSLN CALR AXL FAP ANTXR1 FGFBP1 ITGA2 LRP4 FZD6 HYAL2 TGFA HSPA5 TGFB1 PICALM EPCAM CD74 MELTF CEACAM1 C3 PTGFRN LMO7 CDH2 ENPP1 FAM234A SLC1A3 SLC1A4 SORL1 NPTN ICAM1 CD151 ANXA9 NECTIN2 TGFBI FERMT2 LTF ENO1 PTPRK HLA-C NOTCH1 NOTCH2 BST2 ANO6 FZD1 SLIT2 SLC3A2 TPBG MYO18A NRDC ITGB3 B4GALT1 CD44 ADGRG6 LNPEP NCAM1 ITGAV BGN TNFRSF1A MIF ROR2 ADAM15 ROR1 CD109 TSPAN14 F2R TNFRSF10A CD58 WNT5A PLAT CD55 FAS ITGB8 FGB CLSTN1 GPC1 HLA-DRB1 ANK3 MICB PROM2 ITGB1 LMAN2 IGF2R LDLR CLMP LPAR1 LRPAP1 MAEA ADAM17 WNT7A SLC9A1 APP JAM3 MYO6 MME DUOX1 CTSZ PDIA4 ITGB4 SDC1 ITGA1 TMEM205 ANXA1 CD40 ADAM10 NGFR TF TNS1 P4HB EPHB2 FGG ANXA4 SPARC TMX3 HLA-E L1CAM IFIT5 EPHA2 THBS1 GPC6 ULBP2 PDIA3 SLC2A1 TOR1A TSPAN15 DSG2 MICA BMPR2 ADA ITGB5 SULF2 SLITRK6 B2M GPC4 APMAP ITGA6 AIMP1 ATP5IF1 CD9 THBD IL1A AOC3 CD46 GOT2 HSPD1 MST1R ITGA8 EPHA4 SFRP1 SORT1 F3 LRP8 HOMER2 TFRC CEACAM5 ITGA4 USP14 LY6D TNFRSF10B LIPG LRRC8A PDGFC CRYAB PVR TLR2 ERP29 NT5E ADAM8 LGALS3 ROBO1 HSP90AB1 HM13 PROCR ENG LGALS1 TLN1 FGA ATP5PF SCARB1 IGSF3 TAPBPL PLXNB2 TGFBR1 SDC4 HLA-F CD47 IDE CEACAM6 ANTXR2 PLAUR MET HBEGF DPP4 FOLR1 MPZL1 CD59 ADAM9 PRNP PHB2 DIP2A HNRNPU SLC39A6 ATP5F1A AREG STX4
Column: 41392_2023_1393_MOESM5_ESM.xlsx-Summary-Unnamed_5; 41392_2023_1393_MOESM5_ESM.xlsx-cell_surface-Gene_names
Caption: with a false discovery rate (FDR) of 1% (Supplementary Data 3). A total of 68**4**  Dataset 4

Genes (1328): AP2A1 ATP5F1A DIABLO TJP1 TMPRSS11E CD9 VIM IKBKB FERMT2 EEF2 WNT7A MYOF DSG4 MCC FEZ1 KITLG HSPA1B VSIG2 CHMP6 RAB3D CC2D1A ATP2B1 PTK7 SMPDL3B TRPM1 RAB4A PALLD EPHA2 PHB2 MAPK1 LPCAT2 SMAP1 ROR1 ARL6IP5 TRPM4 HSPA14 ACP1 RHOB COTL1 ACTL6A PPP3CB SPINT1 RCC2 AKR1B1 RHOG TBC1D2 CLDN7 MICA CORO1B PARVA VASP RAB8B ZYX GNA11 MYO1D STRN3 CALD1 GNAO1 ATP6V0A1 PPP1R9B ATP11B DSC2 NHERF1 ALDH3A1 LPP APOA1 CD109 SPTBN2 HIP1R RIPK1 PARP14 JAG2 ROCK1 ANXA4 ATAD3B ARF5 FNBP1L SDC4 VEZT SCARB2 HSPA8 NTNG1 CA12 RER1 B4GALT1 SLC41A3 DBNL RNF114 RAB2B VDAC1 WDR13 PTCD3 SLC6A11 ADGRG1 STX8 ESYT2 ENG NID1 MLEC TMED10 B2M PLCG1 SRPK1 SULF2 STXBP2 ATP5F1B DGKZ SUCLG2 RRP12 FGFBP1 ITGB5 TSPAN14 RAB21 ADAM10 EFNA5 TSPAN1 NUMA1 CXCL16 STK26 CD46 CASK PIP4K2C NSF PLAUR IGL KANK1 SH3KBP1 SDCBP2 RAB25 RAB5C FGA CLSTN1 ATXN10 TENM4 DDR1 SLC31A1 ACSL4 KIF21A AOC3 STBD1 GAPDH TMPRSS11B CD2AP MFSD6 YWHAH EPHB4 DYSF DVL1 POLDIP2 CORO1A RAB3GAP2 SLC27A4 NECTIN4 ADAM19 MYD88 ADAM17 GOLGA4 PVR MYO1E FRMD6 RAB6A RNPEP SPINT2 PTPRG CDC42EP5 HK2 NHERF2 SERBP1 TNFRSF1A TCIRG1 PLPP3 ITGA2 HIP1 ATP1B1 SAMHD1 F3 AFAP1L2 GSTP1 LAMTOR1 FZD7 MELTF ST14 VAV2 DBN1 RAB12 HFE TACSTD2 RAPH1 STING1 PPM1A FMR1 UBAC1 YKT6 VPS35L RPS27A ERAP2 NCK1 CNNM3 PDGFC EPCAM PDIA6 SLC26A4 PHB1 SLC1A5 FTO CLNS1A HOMER2 NUCB2 CDC50B PCDHGC3 CLPTM1 ANXA8 PDS5A CD99L2 VAPB ATP1B3 APP MX2 ACSL3 LAMTOR2 OCLN RIF1 CLINT1 NCSTN CLIC4 PLCD1 MARVELD1 DENND4C CSNK2A2 SLC12A2 ECE1 PDCD10 ATP6V1A RDX GPRC5A PPP3CA RHCG MCTS1 CBLC LDLRAP1 LRP4 AXL ULBP3 FGF1 CAV1 CNTN1 TGFBI RAB13 CNKSR1 IFNGR1 BAG3 CDC42 MAP3K7 TGFBR2 HTRA2 HOMER3 SNX18 HSPA5 CDH1 RGS3 PFKM ATP6V1H SEPHS1 FERMT1 CDIPT AKTIP ARSA MICAL1 NRG1 METAP2 FNTA PLXNA3 IL4R SDK2 SCAMP1 ACTN4 PTPN2 RAB24 SLC12A4 SLC1A4 YTHDC1 NECTIN1 ITGB8 UPK1B ANPEP STC1 CNTNAP3 FLNA AKT2 HSD17B8 PLSCR1 CTNNA1 TCAF2 PLXNB1 TOM1 CAV2 ENO3 OGT ANXA5 STAMBP ATIC KATNB1 PI4K2A IL1A STOM DPYSL2 DNAJC13 NUP35 CRIM1 ANKH EPB41L3 RAP2C IL10RB ERRFI1 DSC3 DGAT1 SYAP1 GLIPR1 ADA STX17 CD200 HM13 NRCAM C1QBP NIBAN1 TBC1D10B KLC2 GSK3B PLEKHA1 HMOX2 HLA-DRB1 TRAPPC4 CGN USE1 EPS8L1 STX6 EPHA3 DAB2IP WDR1 MME RPSA SACM1L PARD3 SLC5A6 ITPR3 EWSR1 ICAM2 DAG1 HSP90AA1 ADGRL1 KCMF1 STX7 RAB14 ARHGEF18 SLC4A11 MAGT1 CBLB DSG3 ITPRID2 GPRC5C CLASP2 HSD17B10 USP14 RRAS DNAJC5 UBAP1 CTSL TGFBR1 MLKL PON2 SFRP1 LLGL2 GOT2 PLEK2 PPP1CA CUL1 ESYT1 STK17A CAMK2D IL6ST KARS1 NBEAL2 SYMPK CDC50A LPCAT1 PIK3C2A SURF4 PERP C1orf116 CAT EEF1A1 SPTBN1 LRBA PPP5C CHMP3 ATP6V0C CRLF3 SUSD2 CHMP1B STOML2 AMIGO2 CXCL10 AKT1 GNAI2 WLS UCHL1 CAPN2 S100A16 PDPK1 LAMP2 PRKCI SLC26A2 GNA15 SORT1 EPS15L1 RAP1A CD40 CLTC ACTN1 PTPRM SMURF2 WNT5A PLA2G4F CLTB GSDME BCR ABHD12 LIMA1 PNN GSDMA BICD2 RHOC GAA ITPK1 TENM2 ARHGEF1 STIM1 CHUK RELL1 DAPP1 VAMP7 MYLK SLC27A1 GRN RAB8A HSP90B1 TACC2 PLS3 FNBP1 FADD RUVBL1 CLDND1 CRK PKN2 SEMA4B IQGAP1 TPBG ATP6V1D GSN NAE1 RIN1 SGCE CDK5 ROBO1 INPPL1 SLC44A1 HAS3 ITGB1 COPB1 GPHN SLC33A1 LTBR C3 PHKA1 RAB38 TMEM63A TMEM63B CA9 PRKAR2B XRN1 RAP1B B3GNT3 FN1 GPR176 DYNC1LI1 SLC39A10 PROCR CPM TLN1 AP1M1 ERC1 HDLBP HSPG2 ITGA6 ARHGAP33 PLXNA2 CLCA4 UBE2D3 IRS1 IL1RN MARK1 COMMD4 NTN4 BACE2 SLC4A2 GBP4 MUC1 DNM2 RANGRF MSN BSG CD59 MICB PPP1R12A ITGB6 PLSCR3 SDCBP LANCL2 SLC39A14 CEACAM5 SLC25A13 G6PD LYPLA1 MPP7 TRIP6 PRKACB WASF2 PTPRS EPB41L1 TRADD SLC9A1 SLC39A6 DGKA ADAM9 TAOK3 IGF2R PRRG4 FARP1 CAPN1 F11R PRSS8 SNX9 UTRN SERPINB8 TGFB1 CAVIN1 THBS1 COG3 PDGFRB NUBP1 MCAM CD44 ATP6V1E1 RPL36A ARF4 ITGA8 MGRN1 DYNLL2 MYO6 GSDMC PLCD3 TMBIM1 DEGS1 PKP1 SERPINE1 ADD1 ADRM1 MTMR1 FASN DCBLD2 SPART DNAJC9 PTP4A2 MAP7 STAP2 UBQLN1 PTPN1 GLUL SYNE2 CCDC25 TSPAN4 TMX3 ATP11C GSR PLP2 MAP2K2 AFDN PRRC2A LLGL1 GPC4 VAPA TMEM147 SLC12A6 TNFRSF10B RAC1 NECAP2 TRIM16 ARHGAP35 TSPAN9 UNC5B EEA1 CLCN5 PCDHGB7 ADGRF1 GSDMD WASHC2C TMPRSS4 NRAS TBCD GNAS DCXR MMGT1 ANXA9 HINT1 NPC1 STK39 CPPED1 GPC6 CORO1C JAM3 AKR1A1 GBP1 MFGE8 NECTIN2 ATP6V1G1 PTK2 AGTRAP PTPN13 MST1R NMT1 VPS28 TFRC USP15 RAB10 PHLDB2 HSPD1 ARHGAP17 SLC38A5 M6PR CYBA LHFPL2 BASP1 QRICH1 BMPR2 LY6D FGG AAK1 PCYT1A DUOXA1 FAT1 ATP6V1B2 L1CAM EFHD2 SEMA4D ATRN S100A8 STAU1 ITM2B SEMA7A EXOC7 PRKAA1 MPZL2 YIPF3 PPP1R13B SGPP1 PLEC CHMP1A MTSS2 VAMP3 SERPINB6 NLRX1 OAS3 PIP4K2B TNFRSF21 SWAP70 ANTXR1 EPS8L2 NF2 PRNP PAFAH1B2 CNNM4 PLXNB2 ARF1 NPTN FLNB MTDH DPP4 CYB5R1 PCDH7 ABCC3 MSLN PAK2 PALS1 ATP1A1 CPNE3 SRR GLG1 GPR107 TAPBPL CADM1 CPD LPXN IGSF8 KCNJ15 SHC1 ENTPD3 PSTPIP2 BCAM ITGA1 EPB41L2 TBC1D24 ACLY SLC25A11 SNF8 GM2A MARK3 SLC20A2 STEAP2 TRIM23 SHROOM2 MESD GGT1 BTN3A3 IFITM3 P4HB PRKAR2A SNX4 CSNK2A1 ADGRG6 CDC42BPB CHP1 LANCL1 USP8 GNAI1 PIGR DSG2 ERBB3 RAB23 RGMB BAIAP2L1 GJA1 TTYH3 AGPAT3 CDC42EP4 RIGI AGRN JMJD6 SNX5 CD58 NGFR COMT NECTIN3 PTK2B WIPF2 FZD2 MTSS1 GRB2 ANO10 RAB27B IFIT5 EXOC2 CASP4 SPTAN1 YWHAE SLC2A1 NEDD1 ERLIN2 APOB RAP2B MGLL PACSIN3 AHCYL1 TJAP1 ATP2A2 UBR4 ABCC1 ITCH SDHB EFR3A FLOT2 FAP ADAM8 CD55 ATP5PO PCDH1 RTN4 CEACAM7 DIP2A RAB9A RHOA MACF1 PIGU PRKAR1A ATAD1 CAPNS2 BST2 DSC1 ARAP1 CEMIP2 SLITRK6 CELSR1 CBL PPL LY75 ATP2B4 LRRC8A SLC44A2 EHD1 CDH2 IGFBP2 EPPK1 SYPL1 CKAP4 AHNAK2 RAB5B RAB5A GOPC HLA-E PI4KA SCRIB HLA-DRA CDC42EP1 ROCK2 SMURF1 NEO1 ARF6 RFTN1 CDH3 SERPINB2 LMAN2 BMPR1A GPD1L RAC2 RAB31 TMEM120A HSPB1 SPARC LPAR1 ANTXR2 FLRT2 ITGA3 NOTCH2 CD276 GRK2 DTNBP1 STEAP4 EPN3 IL18R1 ENAH TNFRSF10A TMPRSS11D CTSB VPS37B EIF2B1 FAM120A CHMP7 SLC25A3 ACTG1 HLA-C NRP1 CEACAM6 DST SLC6A14 STAT3 CTSV SDC1 BLVRB OSBPL3 MRPL44 STXBP5 GPI CTSZ TSG101 PLCH2 SLC7A6 RAB18 RAB35 ALOX15B CLMP STEAP1 SUMO1 CD274 FLNC PLPP2 SLC29A1 PCYOX1 TNFRSF12A SLC4A1AP PAWR FGFR1 ASPH AHNAK RABGGTA ABCA12 AKAP12 ANO1 ATP6V0D1 NLN MET MAP4 CLDN4 PATJ CD99 SLC16A7 PPP4C ENO1 DNAJB4 CSNK2B OSGEP SVIL LIMS1 YES1 TJP2 ADAM28 APOE JAG1 PIP4K2A EREG SLC25A5 NDRG1 TGFA CSNK1D TMEM67 CDK7 AIP MSMO1 HTRA1 SLC7A1 CDCP1 CD74 ANXA1 NID2 FZD6 TGM1 DDX3X STXBP1 ACIN1 NLRP10 MYO1C CLIC1 PLXNA1 MPZL1 ERBB2 ACSL1 CALR DNAJA3 VANGL1 ITSN2 FHL1 SORL1 LRRC8D LCP1 CFB SLC2A9 SNTB2 PHLDA3 PTPRU CLCA2 PIEZO1 CCN2 SLC3A2 NPR2 ANO6 PTPRA MMP15 ARHGEF7 RHBDF2 LRRFIP1 PXN PHPT1 STX4 RANBP9 SLC25A4 TM9SF2 SCFD1 ITGA4 CD248 OSBP EGFR DOCK5 ARHGAP18 ITFG1 FABP5 ANK3 NCKAP1 SLC14A1 CNOT12 RGS10 EIF5 SLC7A5 RAB7A DDOST MYO1B TMBIM6 COL17A1 STK10 SDK1 SEMA3F DLGAP4 WASL PPP3R1 SLC16A3 SLC44A4 DCUN1D3 RND3 CSPG4 NDC1 ICAM1 RAB27A GOLPH3 PTN RALA THBD EMB CROCC MAP2K1 EPB41L5 SLC38A1 TSPAN15 EXOC1 PICALM GNG5 ENPP1 CCNYL1 ACVR1 SMAD3 EXOC4 LRP1 VSIR DSP ANXA2 CD151 RASA1 RHEB MX1 LDLR CLTA PLAU GNA13 OCRL HYAL2 CNTN3 STAT2 NLRP6 PTPRE ADRB2 HMGB1 RPS3 VCL STEAP3 C4A UAP1 NOTCH1 ATP6V1C1 MOSPD2 CYTH3 NCAM1 CSK SLCO4A1 LMO7 ADGRE2 KCTD12 DVL2 LRRC8C VPS4A ULBP2 CELSR2 ARL8A OSMR CAPNS1 S100A10 HRAS EPHB2 PRCP ADI1 SLC16A1 ANKRD13A GJB2 CDH11 PPP2R1A PTPRK EVC MISP FRMD8 SMPD4 CAP1 ADAM15 LIMD1 SPTBN4 TLR3 EFNB1 RUVBL2 MIF TRAF2 EPRS1 SLC1A3 MGST1 PROM2 CA2 ADAM23 GAPVD1 MMP2 LNPEP XRCC5 CNOT2 TBC1D10A HSP90AB1 LRIG3 LAMTOR3 LAMP1 TJP3 SLC30A1 RACK1 ARHGEF28 HBEGF CD82 ITGB3 TGM2 CTNND1 PPFIBP1 CARMIL1 ATP2C1 TRIP10 CLDN1 KTN1 EHBP1 HPGD AP2S1 GNAQ EZR SLC2A3 PPP6R3 LTF CDH13 PANX1 LRP8 USP4 PACSIN2 DIAPH1 SNAP23 ARRDC1 XPR1 MARK2 EHD4 DSG1 ABCA1 EHD2 TLN2 BCAR1 S100A9 NCS1 ASAP2 SLC20A1 DDX50 LYN NTM CD14 RALB BTN2A1 CD47 DLG1 S100A6 KLC3 HLA-F LYPD3 RPL36AL GNG12 NEXN ARHGEF5 ADK EBP GMIP FLRT3 NAMPT HEPHL1 NRP2 RP2 LRPAP1 MARCKS CHL1 SLC4A7 ERBIN TLR2 RILPL1 CIB1 EPS15 ZDHHC21 NT5E ATP6AP1 IGF1R F2R FAS MSRA NAPA PPP1CB SLMAP FGB NIBAN2 AP2M1 TSPAN6 MARCKSL1 RAB22A ITGB4 LIN7C LIPH GLO1 DUOX1 ITGAV EPHA4 SLC38A2 SCARB1 CKAP5 CASP1 PARK7 GNA14 PKP2 KIRREL1 AP2A2 TES PLIN2 CD81 IL1RAP FOLR1 IDE SERPINE2 SYTL1 TF LGALS3 PTPRF ILK ANXA3 CXADR FCHO2 RTN3 IL13RA2 ITGA5 GNAI3 SDR16C5 RABGGTB PTPN11 MAEA CHMP4B ADD3 ARFGAP2 EXOC8 BAIAP2 CEACAM1 CTTN TUSC3 SEMA3C PKP3 FAT2 MYH9 EPN2 S100A13 GNB1 DNAJC1 ASPSCR1 MMP14 EPHB3 GRB7 SCCPDH APLP2 KRAS CTNNB1 LSR SLC61A1 ADGRA3 EFNB2 PSAP FLOT1 HLA-G CNP SLC5A3 SLC12A7 CPNE1 PRKACA SIGMAR1 SEMA4C NUMB BCAP31 GPC1 CLDN11 RRAS2 EPHA1 ARL2 SYNJ2BP ROR2 NOTCH3 CP DKK1 ERAP1 MYADM SCFD2 SYTL2 MAPK3 CDH4 CUL3 PRKD2 NEDD4 CPNE2 HSPA2 MAP1B SDF4 SRC AMACR AP2B1 ALCAM FLAD1 STXBP3 FZD1 VLDLR HNRNPF PGRMC1 OSBPL2 VAMP8 DFFA APPL1 NCEH1 JUP ADGRL2 RIC8A PRKCD PCDHGB5 INSR SIRPA EPN1 CSDE1
Column: 41392_2023_1393_MOESM5_ESM.xlsx-Summary-Unnamed_8
Caption: with a false discovery rate (FDR) of 1% (Supplementary Data 3). A total of 68**4**  Dataset 4

Paper: PMC10149505 (part 1 of 2)
